Paper: PMC11841155
Source: Rummagene, which extracts columns of genes from supplementary tables. Genes are given as human symbols even where the study used another organism, and not in the table's order.

Column: IPHB_63_2465312.nxml-Table_1-Gene
Genes (20): ABCC1, ALOX12, AURKA, CTSB, ESR1, FASN, FGFR1, FTH1, FTL, GAPDH, GPX4, GSK3B, HNF4A, IL6, MAPK1, MMP2, NOX4, PTGS2, SLC7A11, VCP
